Paper: PMC7980733
Gene lists read by software from the paper's tables and supplementary files (Rummagene). Names were converted to human gene symbols, whatever the organism studied; row order is not kept.

Column: 13223_2021_Article_534.nxml--Gene
Caption: using SYBR Green Master Mix (Bio-Rad) by specific primers that were shown in Table **1**  Used primers sequencesCOX-2ReverseCCL24CCL11Nrf2EotaxinGAPDHActbND1CytbCOX1
Genes (6): PTGS2 CCL24 MT-ND1 MT-CO1 GAPDH CCL11
